Source: Rummagene, which extracts columns of genes from supplementary tables. Genes are given as human symbols even where the study used another organism, and not in the table's order.

Genes (291): AADAC ABHD13 ABLIM3 ACOT2 ACOT7 ACVR1 ACY1 ADD3 ADNP AGPAT1 AGPAT4 ALDH3A2 ALS2CL AMPD3 ANKRD12 ANXA5 AP4M1 APOLD1 APPL2 AQP1 ARHGAP29 ARL14EP ASPH ATP6V0A2 ATP8B1 AURKAIP1 B3GNT8 BCAS2 BCL11A BCL2L1 BCL2L11 BCL6 BCO2 BOP1 BRD1 BSN C1QTNF3 C1orf122 C2CD2L C3 C4B C5AR2 C7 CA12 CACTIN CAVIN3 CCKAR CCL19 CCN1 CCNE1 CD209 CDC123 CDC50A CDK6 CDKL2 CFAP57 CGN CHRNA4 CHST15 CLCA1 CLCN5 CLU CNIH3 CNN1 CNTNAP1 CSF3 CSTA CTBP1 CYB5A CYP26B1 CYP51A1 DAGLA DLG2 DLG3 DLX2 DNAJC3 DPP7 DPYSL5 DTL DZIP3 ECRG4 EGFR ENTPD1 ENTREP2 ERLIN1 ESCO1 ESS2 ETFB ETS2 EXOC1 FAM162A FBLIM1 FCRL2 FCRL5 FHIP1B FNBP1L FOXP3 FSTL3 GAA GABARAPL2 GAPDH GCH1 GGT1 GGT5 GGTLC3 GLS2 GPS2 GSK3B GSTO1 H2AC19 H3C1 HAS1 HCFC1R1 HEPACAM HIF1A HNRNPA3 HOOK2 HOXA7 HOXA9 HS3ST2 HS3ST3B1 HSD11B1 HSF2BP HSPA9 IDO1 IFI6 IFNA1 IL18R1 INCA1 INPPL1 IPO7 IRF3 IRX6 ITGA2 KANSL1L KCNA5 KDM5B KLHL28 KLHL40 KRT18 LCN1 LHX2 LIF LOXL2 LPAR3 LRP10 LRRC4B LTB4R MAOA MAP1B MAP1LC3A MAPK1 MAPKAP1 MARCHF10 MARCHF11 MEPE METTL9 MRPS27 MTUS1 MYC NAV2 NCK1 NDEL1 NDST1 NDUFB10 NEK6 NET1 NIT1 NKX2-2 NOL7 NT5M NUP188 OR2A4 P2RY14 P3H3 PAK2 PANK4 PAPOLG PARVA PARVB PCDHA4 PDGFB PDSS1 PHLPP2 PIK3CA PIM1 PLA2G2A PLA2G4A PLG PLOD3 PLXNB2 POGK POLE4 POLR2M POPDC1 PPBP PRADC1 PRCP PRDX3 PRF1 PRKACG PRKCE PRSS2 PSMA7 PSMD14 PTGIR PTGS2 PTOV1 PTP4A1 PTTG1IP PVRIG RABAC1 RBPJ RCN1 RECQL RHBDF1 RHOT1 RIDA RPL10 RPL15 RPL35 RPS20 RRAGD RTP3 RUFY1 S100A10 SCIN SCNN1B SCYL3 SDC2 SEC14L1 SEC61B SELP SEMA3C SEMA3F SEMA6A SH3BGRL3 SHTN1 SKP1 SLC25A31 SLC39A9 SLC3A2 SLC4A11 SLC9A7 SLPI SMCHD1 SNAP23 SNRPD1 SOX4 SP3 SPATA2 SPIDR SPNS3 SPTLC3 STXBP6 SURF1 SYNC SYPL1 TACR2 TBL1X TCF21 TENT5C TESMIN TFB1M TGFB1 TGFBR3 TGM2 THAP1 TLR4 TMBIM1 TMC1 TRIB2 TRIM21 TRIM8 TRIP10 TUBB4A TUBGCP6 UNC119B USP17L2 VAMP7 VNN1 VPS35 WASL WDR37 WNT4 WWP2 YWHAZ ZC3H15 ZFP36 ZFP36L1 ZNF207
Column: EMS117977-supplement-Supplementary_Data2.xlsx-6235_preselected_GeneSets-Unnamed_299
Caption: run the final BubbleMap analysis, we used a total of 24 selected gene sets (**Supplementary Data 2**)

Genes (300): ABCA1 ABCA7 ABHD13 ACHE ACOT7 ACP3 ACSM3 ADGRB1 ADRA2C ADRB2 AGBL4 AGRN AICDA AIFM2 AK4 ALDOA ALLC ANO4 AOX1 APP ARHGEF16 ARPC2 ARPP19 ATL3 ATP6V1A ATXN3 AXIN2 B2M BID BTN2A1 C1QTNF4 CA7 CACNG3 CASQ2 CAV3 CCDC81 CCL20 CCNH CCSER1 CD209 CD8A CDK17 CFH CHI3L1 CIAPIN1 CLIC3 CLVS2 COL5A1 CORO1B CPT1B CRB3 CREB5 CRIPTO CRLF1 CTCF CXCL8 CYB5R1 CYLD CYTIP CYTL1 DDX25 DGKB DHRS1 DLX1 DLX4 DRC2 DSCC1 DSG1 DTNBP1 E2F5 EHD4 ENDOU ENSA EPB41L3 EPS8 EREG ERO1A EZR F8A1 FAM3B FAM3C FAM89B FBN1 FGD3 FHOD3 FILIP1L FKBP7 FLT1 FN1 FOXM1 FRMD4B FUT4 FZD10 FZD6 GAD2 GATB GHRHR GIPR GJA1 GLI1 GNAT3 GNS GPR15LG GREB1 GRIA2 GRIN1 GRIP2 GRM4 GYG2 H2BC21 HACD1 HBP1 HIP1 HOMER1 HOXC10 HOXD8 HSPA5 ID1 IL10RB IL12RB2 IL17RB IL3 INHBE INPP5K IP6K2 IPO5 IQGAP1 ITGA9 IZUMO1 KCNC3 KCNJ12 KCNMA1 KDM5B KIAA1217 KITLG KMT5B LAMA5 LBX1 LDLR LDOC1 LHFPL2 LIF LILRB3 LIN28A LOX LOXL2 LPAR2 LRPAP1 LRRC4C LRRC8B LRRFIP2 MAF MALT1 MAP2K2 MAPK12 MDH2 MEX3B MEX3C MIA3 MITD1 MKRN1 MMP8 MMP9 MRPS6 MYL6 MYO1D NAGPA NAV2 NDUFA1 NDUFC1 NFAM1 NLRP14 NMI NOP16 NOTCH2 NRP2 NUCB1 NXT2 OAS3 OLAH OR4K1 PABIR3 PADI2 PAFAH1B1 PANK2 PARP1 PCNA PDE5A PDE8A PDPK1 PEX14 PHC1 PIK3C3 PIK3CD PKIB PLAA PLAGL2 PLSCR1 PMS1 PNP POLA1 POP7 PPARA PPIB PPM1K PRKAG2 PRKCH PSMC5 PSMD11 PSTPIP2 PTGES PTGIS PTH1R PTPN6 PXK PYY PZP RAB23 RAB33B RAMP2 RAPGEF3 RARG RBBP7 RBFOX2 RBPJ REEP1 REEP3 RPS16 RPS6KA5 RXFP1 S100A4 SCN5A SCNN1A SDC4 SDR42E1 SENP1 SKIDA1 SLC10A5 SLC11A2 SLC18A3 SLC25A38 SLC25A43 SLC2A3 SLC2A4 SLC30A4 SLC39A7 SLIRP SMAD1 SMC4 SMOC1 SNURF SNX10 SNX14 SPEM2 SPTAN1 SRGN SRSF1 TBC1D3C TBC1D5 TBPL1 TBX5 TCEAL4 TCF4 TEDC1 TEK TERT TF TFAP2A TGFB2 TGFBR2 TIMD4 TLR4 TLR7 TM7SF3 TMF1 TNFRSF10D TP53BP1 TPM3 TRIB2 TSC1 TSPAN33 TSPAN6 TUBA4A TUSC2 UBE2QL1 UBE3A UBR1 UCP3 USP9X VPS26A VRK2 VWC2 WDFY1 WIPI1 WNT4 YBX1 YME1L1 YWHAH ZFP36 ZFYVE9
Column: EMS117977-supplement-Supplementary_Data2.xlsx-6235_preselected_GeneSets-Unnamed_300
Caption: run the final BubbleMap analysis, we used a total of 24 selected gene sets (**Supplementary Data 2**)

Genes (300): ABCC6 ABHD16A ABHD6 ACOT8 ACSL1 ACSL3 ADARB1 AGTR2 AKR1C2 ALAD AQP3 ARFIP2 ARHGEF17 ATP5F1C ATP6V0A2 ATP9A ATXN7L2 BCL2L10 BCL7A BCR BEX3 BNIP3L BPI BSG C1QTNF5 C5AR1 CABP1 CARMIL1 CCL21 CCNE1 CCNK CCT2 CD109 CD2 CD58 CDC14B CDK5R1 CEP170B CHD5 CHRNB4 CIMIP4 CITED1 CLCN4 CNIH4 COLGALT1 COMT COX7A1 CREB3L2 CRTAM CSNK1A1 CTNNA1 CTSB CXCR1 CYRIA DAB2 DACH1 DACT1 DCAF7 DCPH1 DCSTAMP DCUN1D3 DDX43 DKK3 DLG2 DLL3 DMBT1 DNAJC1 DOCK10 DPP4 DPYSL2 DUSP5 DYNC2H1 EDC4 EDEM1 EDN2 EDRF1 EGFLAM EGLN1 EHD1 EHHADH EIF3L ELOVL5 EMP2 ENSA ERBIN ESD ETV1 EVA1A EXOC3L2 EYA1 FABP4 FAM222A FAM89B FBXO2 FCGR3B FFAR1 FGF8 FGFBP3 FGG FNIP2 FOXC1 FOXP2 FRMD4A FTO GABBR2 GAPDH GATA2 GCNT1 GOLGA1 GRINA GRIP1 GSN GUF1 HCK HEBP2 HIP1R HLA-DRB1 HMGB1 HNF1A HNRNPK HS3ST5 HTR7 ICAM1 IFIT2 IFNAR1 IFT46 IGFLR1 IHH IL17A IL18 INHBA INTU JMY KCNJ10 KCNJ12 KCTD3 KIF23 KLHL20 KLRB1 LAMA3 LARS2 LBX1 LCK LIF LILRB1 LIPA LOXL1 LOXL2 LRG1 LRRC59 LRSAM1 LY6E LY86 MACF1 MAP2K7 MAP3K12 MERTK MGST2 MICAL1 MIMS1 MMP3 MOB3C MRC2 MRPL15 MRPS15 MRPS22 MRPS7 MT1G MTM1 MYCN MYH1 MYO1F NDRG1 NIPBL NLGN2 NOL3 NOTCH1 NOVA1 NR1D2 NTM NUP37 NUP98 OR2T12 OR5AC2 OSER1 P2RY10 PADI2 PAFAH1B1 PALM PATJ PC PDCD6 PDE2A PDGFB PGD PGK1 PHACTR4 PIK3CD PIP4K2C PIR PKMYT1 PLA2G4B PLEK PLOD2 POU4F1 PPARGC1A PPM1E PPP3CB PRKAA1 PRKCB PRUNE1 PRUNE2 PSMA6 PSMD8 PTGER2 PTPA PTPN6 PTPN9 PYDC1 RAB14 RAB32 RAB3GAP2 RAD54B RAP1A RBM19 RCN2 RDX RGS17 RHOT2 RNF145 RNF182 ROBO1 RSU1 S100A6 SALL3 SEMA6D SGK2 SHFL SHMT1 SLAMF1 SLC15A2 SLC17A9 SLC52A1 SLC6A8 SMAD3 SMARCA2 SMOC1 SMYD2 SNX12 SNX15 SNX17 SP7 STEAP2 STIP1 STX3 STX4 STX7 SUCLA2 SVEP1 SYNGR3 SYT12 TAB1 TBC1D4 TEX261 TGFB1 TGFB3 TGFBR2 TGFBR3 TGIF1 TIMELESS TIMM23 TIPARP TLDC2 TMEM109 TMEM237 TOMM40 TP63 TPBG TPPP3 TRIM22 TRIP13 TRNT1 TSC22D1 TUBB3 TUBG1 TUSC2 TYROBP UBA52 UCP2 USP12 VEZT VLDLR VPS35 VPS4A WASHC5 WNT1 ZCCHC8 ZDHHC12 ZG16 ZNF277
Column: EMS117977-supplement-Supplementary_Data2.xlsx-6235_preselected_GeneSets-Unnamed_301
Caption: run the final BubbleMap analysis, we used a total of 24 selected gene sets (**Supplementary Data 2**)

Genes (288): AASS ACADM ACTN2 ACYP2 ADAM11 ADAM32 ADGRB2 AHNAK2 AHR ALG2 ANGPT2 ANKRD17 ANXA1 AQP3 ARHGAP29 ATP8B2 BCL2L1 BCL2L11 BMP7 BTN3A1 C16orf46 C1QTNF6 CA2 CACNA1C CALM1 CAMKK2 CAPN9 CCL22 CCL5 CCNJ CCR1 CCT2 CD1D CD2AP CD69 CD79B CDH13 CDK2 CDK20 CEACAM1 CFL2 CHD2 CHGB CHMP5 CHRNA9 CHST7 CLCN2 CLDN3 CLEC4E CLPS CLSTN1 COX10 CROCC CSNK1G2 CST9 CSTF2 CTXN1 CXCL1 CXCL10 CXCL8 CYTH2 DAG1 DENND5A DHFR DIP2C DNAJC22 DNM1 DNMT1 EIF3K EVI2B EVI5L F2 F5 FCHSD2 FNDC3B FOXC1 FRK FRMD6 FZD7 FZD8 GARIN4 GEMIN6 GLP1R GNG5 GOT2 GPATCH2 GPR150 GRB7 GTF3C1 H2AC13 HAO2 HBEGF HDHD5 HMGB2 HNF1B HNRNPA2B1 HOXC12 HOXD8 HRH1 HSPA1A HSPA9 HSPB1 IFIT2 IFNAR2 IFT74 IGK IKBIP IL10 IL1B IL23A IL6 ING4 ITGAM JAKMIP2 KBTBD8 KCNA1 KCNB1 KCNJ13 KCNV2 KHDRBS1 KIR2DS3 KLC1 KLHL4 KRT24 KRT6A LGMN LILRB3 LOXL2 LRMDA LUC7L3 LYL1 LYPD1 MAPK9 MATK MBD5 MICOS13 MIF MIGA1 MLLT6 MMP9 MRPL32 MRPL52 MRPS18C MRPS7 MYO5A NAA30 NANOS1 NDRG1 NDRG4 NDUFA7 NEFL NEIL2 NEMP1 NFATC3 NFIL3 NFYB NME9 NOP56 NPC1 NRG1 NRP2 OPTN OR2B6 OR4F17 PAX5 PCDH1 PDXK PER3 PGK1 PHACTR2 PHLDA1 PI3 PIP5K1C PIR PLAT PLCG1 PLD3 PLPP1 PLTP PLXNB3 PPARA PPM1A PPP1R8 PPP3CA PRKACA PRKAR2B PRSS27 PSMB9 PSMD4 PSMD5 PURG PYROXD2 RAB11FIP4 RAB19 RAB24 RAB8B RABEP1 RASSF7 RBM25 RCAN1 REXO2 RGS13 RHOD RNF126 RPL7A RPS20 RPS6 RRAS2 RSBN1 SAP130 SCN2A SCNM1 SDC1 SHC1 SHKBP1 SIAE SLAMF8 SLC30A1 SLC44A4 SLC51B SLC6A9 SMC3 SNAP23 SNAP91 SOD2 SOX15 SPATA32 SPRN SPTBN4 SRGN SRXN1 SSH3 ST14 ST3GAL2 STAC STAP1 STAT3 STC1 STIP1 STX1A STYK1 SULF2 SYT12 TAGLN2 TAS2R13 TASOR2 TBL1Y TCF20 TEKT1 TFAP4 TGFB1 TGFBI THOC5 THPO TIA1 TIMP3 TJP1 TLR3 TLR8 TMSB4X TNRC6B TOMM20 TPO TPR TREM2 TRIB1 TRPM3 TRRAP TUG1 TVP23B UBE2Q2 UBE2W UNG UQCC2 USF2 VARS2 VEGFB VPS29 WBP11 WDFY1 WDR77 WNK1 XCL2 XPO1 YKT6 ZNF217 ZNF23 ZNF580
Column: EMS117977-supplement-Supplementary_Data2.xlsx-6235_preselected_GeneSets-Unnamed_302
Caption: run the final BubbleMap analysis, we used a total of 24 selected gene sets (**Supplementary Data 2**)

Genes (295): ABHD14A ABI3BP ACSS3 ADAM23 ADGRG1 ADIPOQ ADK ADRA2C AKT1 ALDH18A1 ALDOB AMMECR1 ANKRD1 AP2S1 APH1A APOC1 ARHGAP22 ARHGEF4 ATOX1 ATP1B1 B4GALT2 BACH1 BATF BAZ2A BBLN BCLAF3 BLTP1 BMP4 C1QTNF7 CACNB2 CASK CAST CCDC81 CCL25 CCNB2 CCNJ CD24 CD7 CD86 CDKL2 CELSR2 CEP170 CHL1 CHMP6 CISH CKMT2 CNGB3 CNIH1 CNPY2 COBLL1 COL4A5 COX10 CPEB3 CXCL1 CXCL12 CXCR3 CYGB CYLD DEFB103A DESI1 DHRS7B DNAJC27 DPF1 DPP6 DPY30 DRD4 DTX3L ECM1 EGLN1 EGLN2 EIF2AK3 EMCN EML1 EOMES EPHA2 EXO1 EYA1 FAF1 FAM13A FAM153A FAM78B FER FLAD1 FLRT3 FOXM1 FREM3 FUT4 GAB3 GAGE1 GATA3 GATB GDF5 GEMIN7 GFUS GNA11 GNAI2 GPBP1 GPX1 GRB2 GUCA1B GYS2 H2BC15 HAT1 HAX1 HERC6 HRH4 HSPH1 HTRA1 IFIT1 IFNA17 IFNGR1 IL12A IL15RA IL1R1 IL23R IL6 IPO5 IRAG2 IRAK2 IRF7 ITGA2 ITK JPH3 KCNK15 KCNN4 KDF1 KIFBP KPNA2 LAMB1 LARGE1 LGALS3BP LIN7C LLGL2 LMBR1L LOXL3 LPGAT1 LRRC1 LUC7L3 LXN LY6D MAF MALT1 MAN1A1 MAPRE1 MAVS MCCC1 MEX3D MFN1 MGAT3 MICALL1 MLYCD MON1A MPRIP MRPL34 MRPS18B MRTFA MTF1 MUSTN1 MYH1 NCOA7 NFKBIA NLGN3 NME1 NPC2 NUMB OAS1 OR4K15 OR5V1 ORC5 OSGIN1 PABIR3 PAK1 PAK3 PAM16 PANX1 PARM1 PCDHGA4 PCGF6 PDCL PDGFB PERP PEX10 PEX3 PFDN1 PHACTR2 PHB1 PMP22 PPARGC1B PPIF PPM1A PROS1 PRPSAP1 PRTN3 PSMA5 PTGER2 PTGES3 PWWP3B QSER1 RAB32 RAB3D RAB40C RAB6A RASGRP3 RBBP6 RBFOX1 RDX REST RFC1 RFTN1 RHBDD3 RNF144B RPA3 RTN4IP1 RTRAF RYR2 SCN10A SCRN1 SDC4 SDHB SEC14L4 SERPINE2 SGK1 SH2D1B SHC3 SHISA7 SKA3 SLC10A7 SLC23A1 SLC25A12 SLC25A16 SLC25A18 SLC43A2 SLC5A3 SLC8A1 SLC9A1 SLPI SMPDL3B SNAP23 SNRNP35 SPAG6 SPCS1 SPESP1 SPINK8 SPTBN4 SPX SRPK1 SRSF7 SUPT16H SYT7 TAF5L TBL1X TBL2 TBX1 TBXT TCF3 TENM2 THAP11 THAP12 THY1 TLE4 TM9SF3 TMEM260 TMEM53 TMSB4Y TNF TNFRSF18 TNIP1 TOR1A TRAPPC1 TRIAP1 TRIM14 TRIM21 TSPYL5 TUBA3D TUBB2B TUBGCP4 TULP2 TWF1 TXN2 UBC UCN UPF2 UQCRFS1 UTP18 VAMP3 VAPB VSX1 WASF2 WDR74 YWHAB ZBTB3 ZC3H10 ZFTRAF1 ZMAT4 ZNF512B
Column: EMS117977-supplement-Supplementary_Data2.xlsx-6235_preselected_GeneSets-Unnamed_303
Caption: run the final BubbleMap analysis, we used a total of 24 selected gene sets (**Supplementary Data 2**)

Genes (290): ABCD3 ABHD12 ACAD10 ACSS1 ADAM11 ADAP1 ADAT2 ADCY7 ADD3 AICDA AIP AKAP11 AKR1B10 AMN1 ARHGAP15 ARHGEF5 ARSD ART5 ATP5F1B ATP7B B4GALT5 BACE2 BAG1 BAMBI BIRC6 BLOC1S3 BMP2 BMP7 C1QBP C1QC C1QTNF8 C7 CA2 CABP7 CACNA1A CACNA1I CACNA2D1 CACTIN CCL18 CCL19 CCL22 CCL5 CCN2 CCNB2 CCNE2 CD1C CD2 CDC42BPA CDC42EP1 CDC42EP4 CDK4 CHD3 CHD7 CHRNA7 CLIC1 CLRN1 CMTR2 CNN1 COX6A2 COX7A2L CPEB4 CPNE1 CPOX CREB3L1 CTAGE4 CUL4A CXCL6 CYP11B2 DAAM1 DCAF8 DCXR DDIT3 DDX41 DENND4B DENND5A DHX58 DLGAP2 DMAC1 DMP1 DNAJA2 DOCK10 DUSP8 DYNLRB2 EBP ECM1 EFEMP2 EIF2B2 EIF2B5 EMP3 EPHA4 EREG ESR1 F2RL1 FADS1 FAM107B FAM13C FAM76B FAP FCER1G FEV FEZ2 FGFR2 FHL3 FLOT2 FOSB FOXN1 GADL1 GCH1 GEMIN6 GGA2 GLDC GLP1R GLUD1 GNA12 GNAQ GNE GNRH1 GPHB5 GPR65 GRHL2 GRIK2 GRIN2C GSE1 GSTK1 HCCS HIC1 HLA-DRB1 HLA-DRB3 HOXA7 HOXC11 HS3ST2 HSPA8 HUNK ICAM3 ICE1 IDS IER5 IFI27 IFI30 IFNL2 IKBKB IKBKE IL23R IL24 IL33R IL34 IMP4 JAG1 JARID2 KIAA0930 KLF11 KLK5 KRT2 LAMC1 LCN1 LCP2 LGALS4 LILRB1 LIMA1 LIPH LMBRD1 LOXL4 LYPLA2 LYRM2 MACF1 MAF MCM10 MEX3B MORF4L2 MRPL20 MTARC2 MYLK MYOF NAGA NDRG1 NEDD4 NEU1 NFAM1 NGFR NKD2 NPTN NPY NRP2 NTHL1 NUCLEOLIN OAS2 OR8J3 ORC5 OTUD7A OTX2 P2RY1 PAK2 PAX3 PCSK6 PDE2A PDE4D PDIA4 PIK3CG PKM PLCB1 PLD2 PPARG PPARGC1B PPP3CB PRDM2 PRDX5 PRKACA PRKACB PRKD2 PSMA3 PSMB10 PTCH1 PTPN1 PYGM RAC1 RAC2 RBSN REEP1 RFX4 RIN1 RIPK1 RND3 RNF44 RNH1 RPA2 RPL11 RPL27A RPN2 RRM1 RSBN1 SART3 SCAMP1 SCARA3 SDHB SEC14L1 SEC22C SEMA4A SERP1 SFXN2 SLC12A4 SLC22A23 SLC31A2 SLC4A10 SLC8A1 SMC6 SNAPIN SOX14 SPOCK1 SRSF2 SZT2 TAB1 TCF12 TG THY1 TIMP4 TLR3 TMED1 TMED2 TMEM190 TNFAIP2 TNFSF10 TNIP2 TPBG TPD52L2 TRNT1 TSC22D3 TSPAN2 TTC3 TTK TTL TTYH3 TUSC2 TXNIP TXNL1 UBE3C UBL5 UBR5 UGT1A3 UROD USP3 UTP14A VAV1 VN1R2 WDTC1 XAF1 YWHAH YWHAQ ZFP36L1 ZIM2 ZNF804A
Column: EMS117977-supplement-Supplementary_Data2.xlsx-6235_preselected_GeneSets-Unnamed_304
Caption: run the final BubbleMap analysis, we used a total of 24 selected gene sets (**Supplementary Data 2**)

Genes (286): ABCF1 ACADSB ACAP2 ADAMDEC1 ADAMTS3 AKAP13 AKT1 ALDH18A1 ANAPC10 APOA2 AQP3 ARG1 ARPC5 ARPC5L ASPM ATP2B4 ATP2C1 ATP4A ATXN3 AXL BAX BCL11B BIN3 BLNK BMP2 BNIP3 BRCA1 BRIX1 C1QTNF9 CALML4 CAMK4 CAMTA2 CAP1 CASK CASP1 CASP12 CCL5 CCR7 CD247 CD27 CD38 CD46 CDH2 CEBPA CEBPB CEBPE CENPL CERS6 CFAP65 CLNS1A CLPTM1L CMTM6 CNDP2 CORIN CORO1B CPEB2 CRIPTO CRYGB CTSW CXCL11 CXCL2 CYP2C8 DAB2 DCLK1 DEFB119 DENND10 DMPK EGLN1 EGR4 ELK3 ENG ENKUR EP300 EPHA1 ERRFI1 ESD ESPL1 ESRRG ETS1 ETS2 EXOSC7 F10 FADS3 FAM91A1 FAS FBLIM1 FBXO8 FES FGF10 FLCN FLVCR2 FN1 FRMD7 FZD4 GAST GATA3 GATA6 GATAD1 GIMAP5 GJA10 GLCE GLRA1 GLS GLUD1 GNA15 GRB2 GRIN3A GRIN3B H2AC18 H3-3B HCCS HEXA HEXB HIPK1 ID2 IDH3A IDI1 IFIT1 IFNA17 IFNA21 IL10RA IL17RD IL5RA ITGA4 ITPR1 JAK3 JUND KCNE2 KCNIP2 KCNJ15 KIAA0319L KLHL41 KRTAP5-3 LCE1B LMNB1 LPA LRRC59 LRRK2 LUM MAFB MAP3K11 MAPK1 MCCC1 MCRS1 MCU MEI1 MFSD1 MLIP MRPS24 MYC MYCT1 MYO10 NASP NDUFA11 NEBL NEDD4 NFIB NFKB1 NIPA2 NIPAL2 NOP2 NPBWR2 NPC1 NR1H2 NRIP1 NRL NUP85 NUP93 OGFR OPTN OR51G2 OVOL2 PAPSS1 PARN PCID2 PDE3B PDIK1L PDLIM5 PDPR PDZRN3 PFN2 PGK2 PGRMC2 PHC2 PHF21A PLXDC1 PMAIP1 PMM1 POLA2 POLI PON3 PPAN PPARG PRDM13 PRKACG PRPSAP1 PSMA4 PTGR3 PTGS2 PTPN1 PTPRE PWWP2B PYCARD RAB10 RAB11A RAB27B RAB3A RAB5IF RAB6A RASL11B RBP5 RDH10 RINL RNASE4 RNF125 RPH3AL RPL29 RUBCNL SCGB1D2 SCP2 SDC4 SDHAF3 SERPINB4 SERPINF1 SF3B2 SLA2 SLC12A2 SLC16A14 SLC16A5 SLC24A2 SLC24A4 SLC44A1 SLC46A3 SLC8B1 SMG1 SMURF1 SNX18 SNX3 SNX5 SP3 SPCS1 SPECC1L SPINK8 SPIRE2 SPSB4 SSPN STING1 SYNPO TAC4 TCERG1 TDRD7 TFRC TGFB1 THBD TIMELESS TIPE3 TMCC2 TMTC1 TNFRSF21 TNFSF11 TNFSF9 TOM1 TPP1 TRIM39 TRRAP TSFM TSHB TSPAN13 TST TTC39A TTK TYMS UBE2L3 UBE2Q1 UBE2T UBQLN3 UBR4 UCN UROS USF3 VIP VPS28 WBP11 WDTC1 YIPF6 ZEB1
Column: EMS117977-supplement-Supplementary_Data2.xlsx-6235_preselected_GeneSets-Unnamed_305
Caption: run the final BubbleMap analysis, we used a total of 24 selected gene sets (**Supplementary Data 2**)

Genes (290): A2M ACSL3 ACSS2 AFF1 AGPS AKR1C2 ALKBH5 ANKRD30A ANKRD54 ANXA7 AP1G2 APLP2 APOBEC3G ARAP2 ARMCX4 ARPC1B ARPP21 ARRDC3 ART4 ASB4 ATP2C1 AXIN1 BBC3 BCLAF1 BMAL1 BSND C11orf21 C12orf57 CA4 CACFD1 CALD1 CBX5 CCDC34 CCR10 CCR2 CD209 CD276 CD81 CDH20 CDHR4 CDK6 CDR2 CEBPG CELA3A CELA3B CELF2 CFDP1 CHEK1 CHTOP CILP CNTN3 COL5A1 CSF3 CSNK1A1L CSNK2B CSRNP2 CST9 CXCL10 CXCL5 CYP20A1 CYTH1 DDN DEF6 DEFB112 DIRAS3 DISC1 DLG1 DLX2 DMBT1 DNAJC5 DRD2 DUOX1 DYNLL2 ECHS1 EDC3 EGF EID1 ENO1 ENPEP EPHA2 EPHB3 ESR1 ESRP2 EVI2B EVX1 EXOSC4 FASLG FBXL8 FBXW11 FGF2 FKBP1B FTH1 FUT7 FXYD5 FYN FZD10 FZD5 G3BP2 GAB1 GAS6 GCH1 GIMAP1 GJC1 GKN1 GLI2 GLIPR1 GNAI1 GNG3 GOLGA1 GOLGA2 GPAM GPER1 GPR137C GPR146 GSK3B HCST HES5 HEXB HK2 HMGCS2 HNRNPA2B1 HPSE HTR1A ICAM2 IFIT5 IL13RA1 IL15 IL33 IP6K2 IRF5 ISCU ITGA11 ITGA4 ITM2C ITPR1 JADE3 JPH2 KCNIP4 KCNK15 KCNMB4 KCTD10 LAMB1 LAMP1 LCP1 LGALS9 LGI2 LIN52 LIN7A LRP5 LRRC34 LRRIQ3 LSM5 MALL MANF MAOA MAPK8IP2 MASP1 MIGA2 MLH1 MMP2 MRPL49 MRPL55 MRPS12 MT2A MYO1C NACA NDN NDNF NDUFA7 NDUFV1 NF2 NIPBL NKAIN1 NLGN1 NNMT NOS1 NR1H4 NR2F2 NR3C1 NRL NRP1 NTN4 OLFM1 OR4K14 OR51E2 OSBPL7 OSTM1 PAGR1 PARP14 PAX8 PDGFD PDZK1 PGAP1 PIK3CA PIP4K2C PITPNB PLAG1 PLD4 PLEKHA2 POPDC1 PPP1R7 PRKAG2 PRKAR1A PRKCE PRPSAP2 PSMD8 PSMD9 PTGDS PTGER4 PTP4A3 PTX3 PUF60 RAB11FIP5 RAB30 RAB4B RAB6B RAD52 RASAL3 RBMS3 RCN2 REG3G RGN RGS5 RHOG RHOU RPL13 RPL18A RPRD2 RPS11 RPS21 SACM1L SDCCAG8 SDK1 SEC24D SEMA6C SERPINE2 SF3B5 SFXN3 SLC28A2 SLC38A3 SLC66A3 SMARCA4 SNAP23 SNTA1 SOCS4 SOX8 SPG21 ST6GALNAC3 STK10 STX10 SVIL TAB2 TAB3 TCF7L2 TCTN3 TEC TF THAP3 TLE3 TMEM37 TMEM62 TNFAIP3 TNFSF12 TNFSF4 TOM1 TPM2 TPPP3 TRA2B TRIT1 TRMT2A TROAP TRPS1 TSPAN13 TUBA1A UBR5 UGT2B15 UNC93B1 USE1 VASP VDR VOPP1 WASL WFDC12 WNT4 YWHAZ ZAP70 ZBTB43 ZBTB6 ZC3H10 ZFC3H1
Column: EMS117977-supplement-Supplementary_Data2.xlsx-6235_preselected_GeneSets-Unnamed_306
Caption: run the final BubbleMap analysis, we used a total of 24 selected gene sets (**Supplementary Data 2**)

Genes (284): ABCA9 ABCB6 ABR ACOX2 ADAMTS1 ADAMTS13 ADGRG2 AKT1 ALDH1A3 AMZ2 ANKRD28 ANO6 APOOL ARFGAP3 ARHGEF5 ATP10A ATP2A3 ATRN AXIN2 AZIN1 B3GALT5 BAX BCL2L1 BLOC1S6 BMP2 BSG BTG1 BTG3 C2CD2 CA8 CA9 CABS1 CALU CAV2 CCDC50 CCDC68 CCDC88A CCL11 CD7 CDC73 CDCP1 CDK19 CDK8 CEBPG CELF4 CHD1 CHI3L1 CHIA CHRM4 CIZ1 CLC CLN3 CMSS1 CNIH2 CNTN2 COL19A1 COPA CPEB2 CR1 CRADD CRYGA CX3CR1 CXCR5 CYP17A1 CYTIP DDX41 DLC1 DLG1 DLG4 DNM1 DPH6 EDN1 EDN2 EDN3 EDNRA EGR3 EIF4E ELK3 ELMO1 ENPP2 ERBB2 EXOSC2 FADS2 FAM20C FAT4 FBXO7 FLNA FNTB FOXC2 FOXG1 FOXO4 FUT8 GAL GCA GNAI2 GNG11 GOSR2 GPAM GPR157 GPR15LG GPX1 GRIK1 H2AC6 H3C8 HADH HFE HK1 HLA-DRA HLA-E HMMR HOXD11 HSPH1 IFI30 IFT43 IGFBP7 IL4 ILF3 INS IPO4 IRAK4 JAK1 KLF6 KLHDC1 KLHL20 KRT14 LDHB LGI3 LIMA1 LMO3 LOXL4 LRCH2 LYRM2 LYSET MAOA MAP1LC3A MAP2K3 MAP3K5 MAPKBP1 MASP2 MAVS MCC MED22 MKKS MOCS3 MRPS11 MT1F MYBPC1 MYD88 MYO18B N4BP1 NAAA NAB2 NASP NBN NFAM1 NKX3-2 NOD2 NOL3 NPY1R NR4A2 NRIP1 NTHL1 NUCB2 NUP214 NYAP1 OCLN ODF2 OPTN OR4P4 OR4Q2 ORM2 P2RY6 PAPOLG PCDH7 PCDHA9 PCMT1 PDGFC PDLIM7 PGA4 PGLYRP1 PHC2 PHLPP2 PIP4K2B PLAAT2 PLPBP POLDIP2 PON1 PPARA PPARG PRICKLE1 PRKAR1B PROK2 PRSS23 PSMB6 RAB5B RANBP1 RASGRP1 RB1 RBBP6 RBBP7 RBFOX2 RFFL RGMA RGS1 RGS7 RIDA RIGI RIPPLY3 RNASEL RNF135 RNFT1 RPA2 RPH3AL RPL27A RPL9 RPRD1B RPS13 RPS26 RRP8 RSBN1 RUNX2 SAMHD1 SCRN2 SELENBP1 SELENOP SELPLG SEMA3A SERINC5 SERPINA5 SFXN2 SIT1 SLC11A2 SLC17A6 SLC71A1 SLC9A6 SMAD3 SMOC2 SNRNP200 SNX18 SOCS6 SPINT2 SPTAN1 SSH1 STK32C STOX1 SUSD6 SYBU SYVN1 TAB3 TACR2 TBK1 TBL1X TGFB1 TGFB1I1 TIMM17B TINAG TMEM150C TMEM208 TMEM64 TNFRSF21 TNFSF13 TNKS2 TOR3A TOX TRIM25 TSC2 TSEN34 TXN TXNRD1 UBE2Z UBR5 VDAC3 VEZF1 VSIR WDR86 WSB2 XCL1 XIAP ZBTB39 ZFAND2A ZFP36L2 ZNF652 ZNF706 ZW10
Column: EMS117977-supplement-Supplementary_Data2.xlsx-6235_preselected_GeneSets-Unnamed_307
Caption: run the final BubbleMap analysis, we used a total of 24 selected gene sets (**Supplementary Data 2**)

Genes (288): AAAS ABHD11 ABLIM3 ACAN ACOD1 ACTN4 ADAM15 ADAMTS1 ALDH1A3 AMER1 ANAPC15 ANKRD29 AOC3 AP4S1 ARNT ARR3 ASB9 ATP1B1 ATP6V0B ATP6V1B2 ATP7B BCL2L1 BDNF BNIP2 BRPF3 BTN2A2 BUB3 C14orf132 C16orf89 C1QBP C1QTNF4 C2CD2L CA11 CA5B CA6 CABP1 CACNA1A CALM3 CCL19 CCL28 CCN5 CCNE1 CD163 CD34 CD3D CD3G CD46 CD47 CD59 CD74 CD9 CDH1 CDK5 CDKN3 CFAP52 CFI CHPF CLCN5 CLEC10A CLIC3 COL3A1 COL9A1 COQ4 CORO1A CSNK1D CSNK2B CSRP1 CTNNB1 CTR9 CX3CL1 CYP1A1 DAB2 DACT1 DAZL DBNL DDB2 DDX56 DEFB103A DLL4 DLX1 DMTF1 DRAXIN DSG1 DUSP1 EEF1G EPPIN ERBIN ESRRA EXOSC4 F2R F5 FAM107B FBXL5 FGA FHOD3 FIBP FLT4 FMOD FOXRED1 FUT8 GABARAPL1 GADD45B GALE GCNT2 GDF11 GINS2 GLI3 GNAI3 GNAS GPBAR1 GPR68 GPX1 GREB1 GRK2 GSDMB GTF2A2 GULP1 HAO2 HARS1 HAUS2 HDAC2 HFE HMGB2 HNF1B HNRNPA3 HNRNPH3 HOXC6 HRH3 HSD11B2 HSDL2 HTR4 HTRA2 IFI16 IGFBP6 IKBKE IL23R IL4R INHA IRAK1 IRF6 JAML JPH1 JPT1 JUNB JUND KCNE2 KNCN KRT15 KXD1 LAPTM5 LCOR LDLRAD4 LEFTY2 LIF LMOD1 LPP LRRFIP2 MANSC1 MCM5 MEP1A MET MGAT4B MGST1 MICB MICU1 MRC2 MRPL49 MRS2 MYEOV NDFIP1 NDUFA8 NDUFAF4 NDUFB7 NDUFS2 NMI NOD2 NPTX1 NRBF2 NTN4 NUDT14 OR4C15 OR51A2 OR8D2 OXTR PAFAH1B1 PAK1 PALM2AKAP2 PCDH18 PDPK1 PEX12 PGC PGK1 PGLYRP2 PGM1 PLA2G4B PLEKHA7 PLK3 POLR3F PPARD PPAT PPP4R3B PRDM1 PRKACB PRKAR2A PRKCE PRKCH PROK1 PTPRO PYCARD R3HDM1 RAB33A RASL11B RBM47 RC3H1 RECK RECQL4 RGCC RNASE2 RNGTT RPS14 RPS27A RPS8 RUNX1 S100A7 SACK1C SAMTOR SCN4A SELENOI SERTAD4 SHC1 SHMT1 SLC30A5 SLC35H1 SLC43A2 SLC4A4 SNAPC1 SNCB SNX4 SPAST SPOPL SPTBN1 SQOR SREK1 STIP1 STK4 STMN3 SYTL2 TBXA2R TEKT3 TFAM TGFA TGFBR2 TGM2 THBS1 TIMP3 TLCD3B TM4SF4 TMBIM6 TMCC3 TMEM33 TMEM67 TMPRSS4 TMSB4X TNFRSF14 TNFSF13B TNIP3 TP53INP1 TPD52 TPGS2 TPRG1L TPT1 TRIM10 TRPC7 TSPO UBASH3B UBB UBE2B UBE2S ULK3 VDR VIM VPS4B VSIR WNT2 WNT6 XPO4 YWHAG ZNF335
Column: EMS117977-supplement-Supplementary_Data2.xlsx-6235_preselected_GeneSets-Unnamed_308
Caption: run the final BubbleMap analysis, we used a total of 24 selected gene sets (**Supplementary Data 2**)

Genes (284): ABHD14A ACADM ACKR5 ADAMTS16 ADM AGR2 AKAP12 AKAP3 AKT2 ALAS2 ANGEL1 ANK3 ANKRD34B ANP32A ANXA8 AP2B1 AP3M2 AQP1 ARRB2 ASCC3 ATM ATP10D ATP1A2 ATP6V1E1 AURKB BAG1 BANP BIN3 BLOC1S6 BTRC BUB1B C11orf21 C2orf42 C5AR1 C6 CA14 CA7 CACUL1 CADM1 CANX CAPN5 CBLN1 CCL20 CCL23 CCR1 CCT8 CD2AP CD55 CDC5L CDCP1 CDH3 CEBPG CEP43 CHERP CHKA CLCF1 CLDN4 CLEC11A COCH COX7C CRACR2A CST4 CTLA4 CXCL12 CXCL13 CYBRD1 DAAM2 DBNDD2 DDX1 DENND2A DLG5 DLST DSC2 DUOX1 E2F4 EDNRA EIF4E2 EMP2 ENPP2 EPB41 ESRP2 ETF1 ETFA ETS1 EXT1 F13B FABP5 FADD FBXO3 FCER1A FCGRT FEM1B FEZ1 FEZF2 FGF10 FGFR4 FH FMO3 FMR1 FOLR1 FOLR2 FOXP2 FSCN1 GABARAP GABBR2 GAS2L1 GATA2 GATM GCG GCH1 GIPR GNAL GPER1 GPR157 GRM7 H3C7 HAP1 HHAT HINT1 HLA-DQB1 HLA-DRA HLA-DRB4 HMGB1 HMOX1 HNRNPU HPSE ICAM1 IPO11 IQGAP2 IRX4 IST1 ITGB2 JAK3 KCNA1 KCNQ1 KIF20A KLHL13 KLHL21 LANCL1 LEFTY2 LGALS9 LPP LRP5 LSM5 LSR LUZP1 LYVE1 MAGI2 MAK MAPK8IP1 MASP1 MATN4 MBNL1 MCF2L MEAK7 MEGF9 MELTF MEOX2 MEP1B MEX3D MFSD2A MINPP1 MMP1 MNT MOV10 MPLKIP MRGPRG MRPL2 NCR1 NCS1 NDUFS4 NFE2L3 NKG7 NLRP6 NPAS4 NPTX1 NR1H4 NSG2 NUAK1 NUCB2 NUDT10 OPTN OR4A5 OR52A1 OVOL2 PACSIN2 PAQR4 PDIA3 PHTF2 PIK3CG PLAGL1 PPARD PPP1R12A PREX1 PRICKLE4 PRKACB PRKAR2B PRPF4 PRRT2 PSMC6 PTOV1 PYCARD RAB17 RAB3D RAB5B RAD1 RAF1 RBBP6 RBM43 RDH5 RFK RNASEL RNF141 RNF168 RNF5 RRAGC RRBP1 RTN4R SDF4 SELENOP SENP2 SENP7 SERINC3 SFXN3 SGF29 SH2D4A SH3BGRL2 SHC3 SHROOM2 SIRT1 SKAP2 SLC17A3 SLC20A2 SLC22A17 SLC25A30 SLC25A36 SLC43A3 SLC4A5 SMAD5 SMAD7 SOD1 SPINK6 SPP1 SRCIN1 SRP19 SSBP2 STEAP4 STIM2 STRBP STX17 SUSD4 SYMPK SYNPR TCEAL9 TEF TESK1 TGIF1 TIAM1 TICAM1 TIGIT TLN1 TLR5 TMC8 TMEM132A TMEM70 TNFRSF1B TNFSF14 TPCN1 TPM2 TREX2 TRIB1 TRPM5 TRPV4 TUFT1 UBASH3B UBC VAMP5 WDR1 WWP1 YWHAE ZBTB1 ZC3H12B ZNF165 ZNF281
Column: EMS117977-supplement-Supplementary_Data2.xlsx-6235_preselected_GeneSets-Unnamed_309
Caption: run the final BubbleMap analysis, we used a total of 24 selected gene sets (**Supplementary Data 2**)

Genes (287): ABHD17A ACACA ACKR3 ACP7 ACSL5 ACTA2 ACTL6A ADRA2A AJUBA AKAP19 AKAP5 AKT1 ALDH1L1 API5 APLN ARPP21 ATCAY ATP1A1 B3GAT3 BCOR BCR BEX1 C1QTNF1 C5AR2 CA2 CADPS2 CAMK2B CASP3 CBX3 CCDC80 CCER1 CCL23 CCR9 CDK1 CEBPB CERK CHCHD7 CHI3L2 CHPF CHST3 CILK1 CLDN1 CLEC12A COA6 COBL COL5A2 CPE CRTAM CRYGC CSDE1 CSRNP1 CSRP1 CTDSPL2 CTR9 CXCR5 CYP17A1 CYP1A1 CYP7B1 CYTH4 DACH1 DAGLB DENND1A DENND5A DLG1 DLX5 DNAJC3 DPH6 DRC4 DUSP10 EDA EDEM2 EIF2AK4 EIF4A1 ENO3 EPHA4 ESPN EYA4 FANCC FBXL6 FCRL1 FERRY3 FXYD5 GATA1 GBF1 GBP2 GJA1 GNAO1 GNG7 GNMT GPC5 GPD1L GPLD1 GPR12 GPR15 GRB2 GRIN2A GRK2 GRK5 GRM5 H2AZ1 H2BC15 H4C3 HBG1 HCN3 HEY1 HILPDA HMGA2 HNRNPA3 HNRNPAB HNRNPDL HOXB3 HPGD HR HS3ST6 HSPH1 ICAM1 IFITM1 IFT57 IL5 IL6R IL9R INF2 INKA2 ITGA3 ITGB8 JAK2 KAT2B KCNE1 KCNJ1 KCNK10 KDM3A KDR KIF22 KLF7 KLRC4-KLRK1 KTN1 LBX1 LETM2 LMBRD1 MAGT1 MALT1 MAP3K13 MAP3K2 MASP2 MED13L MEIS2 MGST1 MICU2 MMP1 MOSMO MRPL55 MRPS14 MRPS2 MRPS33 MT1X MTMR9 MYH10 MYH14 NDUFA11 NFASC NFATC4 NHERF1 NOS1AP NOTCH3 NPFFR1 NPNT NR4A3 NRG1 NUDT11 OBSCN OR4A16 OSTM1 PACRGL PAFAH1B1 PAMR1 PAPOLB PDE1B PDPK1 PECAM1 PGLYRP1 PGM3 PHF21B PI16 PIK3CB PIK3R1 PILRB PIN4 PLA2G2C PLA2G6 PLBD2 PLPP3 PLSCR1 PNRC1 POLG2 POLR3D POSTN PPARGC1A PPCDC PRKCA PRKCQ PRLR PSMB5 PSMD13 PTCHD4 PTN PTPRZ1 PTTG1 PYCARD RAB15 RAB31 RAB34 RACK1 RAP2B RAPGEF3 RBM47 RECK RECQL REST RNASE2 RNF4 RNF43 RPL19 RPL24 RPL28 RTRAF S100A10 SAC3D1 SART3 SC5D SEC24D SEC61A2 SEH1L SEL1L3 SEMA3A SEMA4B SEMA7A SERINC5 SERPINA9 SETD2 SHISA6 SIRPA SIRT1 SLC16A4 SLC25A3 SLC31A1 SLC4A11 SMG7 SPAG17 SPRR3 SPTA1 STAB2 STAT1 STK3 STRBP SYDE1 SYK SYT1 SYT4 SYTL5 TAT TCEAL4 TDRKH TERF2 THAP5 THEMIS2 TMEM151B TMPRSS12 TNF TNFRSF6B TNFSF15 TOLLIP TP53 TRIAP1 TRIB1 TRPC1 TTC39C UBA52 UBASH3B UBD UBE2D3 UBFD1 WARS2 WDFY3 XKR6 ZNF112 ZNF467 ZSCAN2
Column: EMS117977-supplement-Supplementary_Data2.xlsx-6235_preselected_GeneSets-Unnamed_310
Caption: run the final BubbleMap analysis, we used a total of 24 selected gene sets (**Supplementary Data 2**)

Genes (283): ABL2 ACACB ADAM28 ADAMTSL4 ADI1 ADRA2B AIP ANK3 ANXA6 APLF APOB APOE APPL2 ARHGAP18 ARPC3 ATP4B ATP6V0E1 ATP6V1A ATP6V1D ATXN1 BEX4 BFSP1 BIRC2 BMP2 BMPR1A BORCS5 C1QTNF1 CALML5 CAPN1 CAPN12 CBX5 CCKAR CCN1 CCN2 CCR1 CCR10 CCT6A CD14 CD36 CD58 CDK19 CDK2 CELA1 CELF1 CENPO CHMP1A CHUK CLCN4 CLEC12B CMKLR1 CNGB3 CNTN2 COL16A1 COPS3 CORO1A COX7A1 CR2 CRIM1 CSRP1 CTSB CTSK CXCR5 CYB5R2 CYP39A1 DCN DDOST DENND5A DHFR DHRS7C DPEP1 DPP7 DYNLL2 E2F3 EHBP1 EP300 EPS15L1 ESCO1 ETV1 FAM229B FAS FFAR2 FGF2 FSCN1 FUS GADD45G GAS6 GBP3 GGH GGT1 GHR GLIPR1L1 GNAQ GPX2 GTF3C1 HAPLN1 HERPUD1 HLA-DQB1 HNRNPC HNRNPDL HNRNPUL1 HOXA11 HOXB9 HRK HTR3A HYCC2 IDE IL15 IL18 IL23A IL33 INTS3 IRF9 IRX5 ITPKC KBTBD11 KCNE2 KCNH2 KCNT1 KCTD8 KIF4A KLF3 KRIT1 LAMTOR1 LRRC8C MAGED1 MAP2K3 MAP3K12 MAP3K6 MAP4K4 MED13 MED21 MELK MICU3 MMP10 MRPL28 MRPL3 MSX2 MTDH MTHFD2 MTMR1 MYH9 MYT1 NDFIP2 NDRG4 NFATC4 NFIA NFKBIA NFKBIL1 NHERF1 NHLH2 NOA1 NOX1 NPTX2 NREP NRXN2 NUDC OLIG3 OR4A15 ORM1 OSBPL7 P2RX7 PAFAH1B1 PAFAH1B2 PARP9 PAX4 PBK PCBP2 PDE4DIP PDGFC PEX12 PIEZO2 PIK3C2B PIM2 PIM3 PITPNM3 PLAAT5 PLD1 PLEKHJ1 POLR2A PPA1 PPL PPP2R3C PRKCB PRNP PSAP PSMB11 PSMB7 PSMD8 PSMF1 PSTPIP2 PTPN6 PTPRE PURA RAB11FIP2 RAB27A RAB8A RAE1 RBFOX1 RBX1 REEP3 RHBDL1 RHOA RHOG RIC8A RNFT2 RUNX3 RYR2 S100A10 S100A14 S100A9 SAA4 SAMSN1 SARM1 SAYSD1 SCAMP1 SCAPER SEMA6C SERINC2 SERPINB5 SH3KBP1 SIAH1 SLC25A13 SLC25A35 SLC36A1 SLC39A12 SMIM12 SMOC1 SMOX SMPD2 SMPD4 SNRPB SNRPD1 SNX10 SORBS1 SPARCL1 SPATA6 SPCS1 SPINK5 SSC5D STC1 STX1B STX5 STXBP1 SUSD4 SYNE3 SYTL2 TAC1 TARS1 TAX1BP3 TBCC TEKT3 THOC3 TLNRD1 TMEM100 TMEM14A TMSB15A TNFSF18 TP73 TRAF4 TRAK2 TRIO TSHZ2 TSPAN9 TSR3 UBA52 UBE2D1 UBE2Q1 UBE2T UBE2W UBQLNL UGT8 UQCRC1 UROS USP18 UVRAG VCAM1 WFS1 WNT3A YES1 ZBTB20 ZFPM2 ZMAT4 ZNF264
Column: EMS117977-supplement-Supplementary_Data2.xlsx-6235_preselected_GeneSets-Unnamed_311
Caption: run the final BubbleMap analysis, we used a total of 24 selected gene sets (**Supplementary Data 2**)

Genes (275): AAGAB AARS1 ABCC8 ABCG1 ACKR1 ACOT8 ACSL3 ACVR2A ADAMTS12 AKT1 ALDOA ANAPC4 AP1G1 APIP ARFIP1 ASAH1 ASPSCR1 ATP7B BDKRB2 C16orf90 C19orf53 C6orf120 CA13 CA5A CACNA1G CALD1 CAMK2D CAMKK1 CASQ2 CCL11 CCL19 CCL5 CCR7 CD1D CD207 CD24 CD74 CDC27 CDHR5 CDR2 CFD CHD5 CHSY1 CIRSR CLCN6 CLDN3 CLEC14A CLEC7A CLIC3 CLN3 CNR1 COPZ2 CRMP1 CSAD CSDC2 CTSD CUL4B CXCL14 CXCR4 CYP2A6 DCP2 DDIT4 DGAT2 DHX58 DLG4 DNAJC13 DOCK4 DPP4 DSPP DUOX2 DYNC1LI2 E2F2 EFNA5 EMP2 ENPP5 ENTPD6 EPHA3 ERN1 EVX2 FAH FFAR4 FIP1L1 FKBP1B FMN2 FN1 FNBP1 FOSL1 FTL FUT1 GCGR GCK GEMIN2 GFER GHITM GHR GNA12 GNAS GOLGA4 GRK5 GTF3C2 GTF3C4 HARS2 HDAC2 HHLA2 HIPK2 HLA-DQB1 HLA-F HMGB2 HOXA10 HOXB13 HOXB4 HOXC11 HRAS HSP90B1 HSPA2 IER3 IFIT2 IFT25 IL1A IL1R1 IL27RA IRAK1 ISG20 JAK2 JMJD6 KANK1 KANSL1L KIF1C KIF23 KISS1R KLF4 KLHDC9 KNSTRN LAMP1 LCP2 LHFPL6 LIF LUC7L3 MACROH2A1 MAGEB2 MAPK3 MARCHF5 MED1 MIER1 MIPEP MMP1 MMP11 MMP23B MRPL43 MRPS30 MT1E MTMR6 MYB MYOC N4BP2L1 NCK2 NEUROD1 NFATC4 NFE2L2 NFIB NINJ2 NLRP3 NME4 NOX1 NR6A1 NUP50 OAS1 OPA1 OR10W1 OR52N1 OR5B21 ORMDL3 P2RY12 PACS1 PALMD PAPOLG PARL PASK PDCD4 PDE4B PDIA3 PDLIM1 PENK PEX10 PGAM1 PIKFYVE PILRA PLA2G1B PLA2G2E PLA2G7 PLAG1 PLEKHF2 PLXNB1 PNP POLA1 POU3F1 PPY PRDM1 PRIM1 PRKAA1 PRKCD PRKD2 PTEN PTN PTP4A2 RAB1A RALB RGS17 RNF128 RPL21 RPS12 RPS6KA4 RSRP1 RTL8C RUFY3 RYBP S100PBP SCNM1 SCRN1 SDHB SEMA6B SENP1 SH2B2 SHH SIAH2 SIPA1L3 SMURF1 SNAI2 SNPH SOX12 SP140L SP3 SPART SPATA31G1 SQOR SREK1 ST3GAL2 STARD3 STX4 SYK SYT1 SYT5 TAB3 TFPI2 TGFB2 TIAM1 TIRAP TLL2 TM7SF3 TMEM97 TNFSF11 TNFSF4 TNIP3 TNNI2 TNNI3 TNNT2 TNRC6B TPRG1L TRAM2 TRIOBP TRPC3 TSR1 TTC23 TXLNA UBE2C UBE2E1 VPREB3 WDPCP WNT10B WNT9B YPEL2 ZC3H12B ZDHHC17 ZNF211 ZNF646
Column: EMS117977-supplement-Supplementary_Data2.xlsx-6235_preselected_GeneSets-Unnamed_312
Caption: run the final BubbleMap analysis, we used a total of 24 selected gene sets (**Supplementary Data 2**)

Paper: PMC7610367 (part 16 of 42)
